Paper: PMC12905011
Source: Rummagene, which extracts columns of genes from supplementary tables. Genes are given as human symbols even where the study used another organism, and not in the table's order.

Column: GENR-2026-8903808-s003.xlsx-Sheet_1-Pyroptosis
Genes (153): ACSM3 ADIPOQ AGER AIM2 ALOX15 ANKLE2 APIP AQP1 ATG5 BAK1 BCL6 BRCA1 BRCC3 BRD4 CA1 CAMP CARD8 CASP1 CASP3 CASP4 CASP5 CASP6 CASP7 CASP8 CD274 CD55 CDKN1B CHMP3 CHMP4B CLEC3B CMA1 COL2A1 CPA3 CTSG CUL4B CYBB DDX3X DHX8 DHX9 DNMT1 DPP8 DPP9 DUOX1 ELANE ELAVL1 FCGRT FKBP10 FLNA FMR1 FOXO3 FOXP3 FSTL1 GABRG3 GALNS GAR1 GBP1 GGT1 GSDMA GSDMB GSDMC GSDMD GSDME GSTP1 GZMA GZMB H1-1 H1-2 H1-5 H2AC20 H2AX HDAC2 HEATR5A HMGB1 HP IFI27 IL17A IL18 IL1B IRF1 KIF23 KLF4 LCN2 MAP3K20 MAPK11 MAPK14 MEFV METTL3 MMP9 MTOR NAIP NEK7 NFE2L2 NFKB1 NFKBIA NINJ1 NLRC4 NLRP1 NLRP3 NLRP7 NLRP9 P2RX7 P4HA1 PAH PFKFB3 PLAUR PPIC PRDM1 PRG2 PRMT5 PROM2 PTX3 PVALB PYCARD RASGRF1 RBM26 RELA RPL27A RPL3 RPL7A RPS19 S100A8 S100A9 SERPINC1 SERPINH1 SESN2 SIRT1 SIRT6 SLC4A2 SRP14 SSR1 STAT2 STAT3 STING1 TLR4 TNF TNFRSF21 TP53 TP63 TRAF2 TRAF3 TREM1 TREM2 TRIM21 TRIM24 TUG1 TXNIP USP14 USP48 VEGFA ZBP1 ZDHHC5 ZDHHC9 ZNF329

Column: GENR-2026-8903808-s003.xlsx-Sheet_1-Necroptosis
Genes (77): ADAR AIFM1 AIM2 AXL BIRC2 BIRC3 BNIP3 BRD4 CALCA CASP6 CASP8 CD274 CFLAR CGAS CTSB CYLD DNM1L FADD FAS FCGBP GJB1 GRB2 GSK3B HMGB1 HSPA4 IKBKB IPMK ITPK1 JUN KLHDC10 MAP3K7 MAPK14 MEFV MERTK MLKL MYC MYD88 NFKB1 NINJ1 NLRP3 PELI1 PGAM5 PGLYRP1 PPP6C PTGES3 RB1 RIGI RIPK1 RIPK3 S100A4 SERTAD1 SFTPA1 SIRT2 SIRT3 SLC39A7 SPATA2 STING1 TLR4 TNF TNFAIP3 TNFRSF1A TNFSF10 TNFSF15 TNIP1 TNIP3 TP53 TRADD TRAF2 TRAF5 TRAF6 TRPM7 TYRO3 UCHL1 USP22 UVRAG XIAP ZBP1

Column: GENR-2026-8903808-s002.xlsx-Sheet1-T_cells
Genes (5): CCL4 CCL5 GNLY GZMK NKG7

Column: GENR-2026-8903808-s002.xlsx-Sheet1-EC
Genes (5): ACKR1 IFI27 IGFBP4 RAMP2 VWF

Column: GENR-2026-8903808-s002.xlsx-Sheet1-Mac
Genes (5): AIF1 APOC1 C1QA C1QB C1QC

Column: GENR-2026-8903808-s002.xlsx-Sheet1-Mono
Genes (6): FCN1 G0S2 IL1B LYZ S100A8 S100A9

Column: GENR-2026-8903808-s002.xlsx-Sheet1-Mast_cells
Genes (6): CPA3 HPGD KIT MS4A2 TPSAB1 TPSB2

Column: GENR-2026-8903808-s002.xlsx-Sheet1-Melanocytes
Genes (6): DCT MITF MLANA PMEL SOX10 TYR

Column: GENR-2026-8903808-s002.xlsx-Sheet1-NK_cells
Genes (5): FCGR3A GZMB KLRD1 KLRK1 NKG7

Column: GENR-2026-8903808-s002.xlsx-Sheet1-RPE_cells
Genes (6): BEST1 LAMP1 RLBP1 RPE65 SERPINF1 SLC39A12
